Source: Rummagene, which extracts columns of genes from supplementary tables. Genes are given as human symbols even where the study used another organism, and not in the table's order.

Genes (10): KRT7, KRT16, KRT1, KRT17, CD1A, KRT3, KRT5, CD6, KRT4, KRT23
Column: supp_RA117.001568_134820_2_supp_114392_p6tty5.docx-2-Site_1
Caption: Supporting Information

Genes (11): KRT5, KRT7, KRT16, CD4, KRT4, KRT19, CD1A, KRT3, KRT1, KRT10, SLC25A5
Column: supp_RA117.001568_134820_2_supp_114392_p6tty5.docx-2-Site_2
Caption: Supporting Information

Genes (6): KRT4, KRT9, KRT5, KRT1, KRT20, KRT3
Column: supp_RA117.001568_134820_2_supp_114392_p6tty5.docx-4-Site_1
Caption: Supporting Information

Genes (7): CD1A, KRT1, KRT4, KRT10, KRT31, KRT18, KRT17
Column: supp_RA117.001568_134820_2_supp_114392_p6tty5.docx-4-Site_2
Caption: Supporting Information

Paper: PMC5986199
